Paper: PMC3329568
Source: Rummagene, which extracts columns of genes from supplementary tables. Genes are given as human symbols even where the study used another organism, and not in the table's order.

Column: v1.xml-Table_2-Gene
Genes (17): SEMA4G EPPK1 MYH6 ECE1 ADGRB2 FARP2 AFAP1L2 TLE1 FCN1 UVRAG ANK3 FOCAD JMJD1C SCRIB GAS2L2 DUSP6 TBC1D9B
